Paper: PMC10575775 (part 1 of 3)
Gene lists read by software from the paper's tables and supplementary files (Rummagene). Names were converted to human gene symbols, whatever the organism studied; row order is not kept.

Column: 41380_2023_1959_MOESM26_ESM.xlsx-human_cell_id-Adipocytes_PanglaoDB
Caption: Supplementary Table 12
Genes (113): NR1H3 PPARG ADRB1 TRIP10 LRP1 RARRES2 ADAM12 ACSL1 PCK1 AQP5 FFAR2 CYP1B1 TCF21 MMP2 TIMP1 METRNL LBP C3 EGFR MYO1C HSD11B1 APPL2 APOL6 PIKFYVE APOC1 RSPO3 GULP1 FGF7 PPARGC1A ARNT LOX AZGP1 STEAP4 TLR2 ACVR1C PXMP2 TSPO NMB SYAP1 ADAMTS5 PTGES TMEM26 SLC1A5 UCP1 ADH1C CA3 ACADSB SLC2A4 COL5A3 METRN PNPLA2 HOXC9 H6PD PDE3B MAOB FST MPZL1 XDH CPPED1 RETN COL6A2 LPIN1 CIDEA ADH1A LEP FMO1 LHX8 FABP4 NNMT CIDEC ADM2 CREB3L1 TBX1 CDO1 EPSTI1 PRDM16 SLC36A2 AR NQO1 ADIPOQ BCAT2 SOCS1 CPXM1 ANGPTL2 AOC3 CPT1B ESM1 TLR4 CCL11 ADRB3 DPT ZBTB16 STAT6 GDF10 CITED1 CFD EBF2 P2RX5 CYTH3 SERPINF1 PLIN1 MC2R CYP27A1 TNFRSF9 ELOVL3 ADH1B POSTN TFE3 MEST ADRB2 DEPTOR AGT LGALS12

Column: 41380_2023_1959_MOESM26_ESM.xlsx-human_cell_id-Astrocyte_Top500_TM
Caption: Supplementary Table 12
Genes (377): TOX2 PRNP PHGDH SLC14A2 TCF4 IFNA6 ADCY2 OR10G3 CDKL3 DHCR24 NXNL1 PCDHGB1 MAGEH1 SPECC1 RAB30 MT1A PTCH1 EFNA2 EFR3B SC5D GABRA2 XPR1 FAT3 RCN2 DOCK4 PSAT1 MYOM3 PAQR8 ITSN1 HAPLN3 PLA2G7 TMEM47 ACAT2 ACSS2 IFNA1 S1PR1 EMX2 PXMP2 IFNA17 PTPRT ITIH3 KIF1B ABCB9 IFNA16 GFAP PPARGC1A PCDHGA12 CHRDL1 BDH1 HHIPL1 SLC35A2 ST6GALNAC5 TMEM14A HEY1 DDAH1 IFNA2 IGSF11 NEUROG2 PPP2R2B GLDC RDH8 ABHD3 SOX9 KIAA0408 C20orf173 MSI1 IFNA14 ZCCHC24 HTR6 IDUA GPT2 ELOVL2 UTP14C SLC15A2 CA2 FABP7 FUT9 GLUL CYP2D6 SPATA3 KCNC4 LRRC4B MERTK MT1X KCNK2 FOXB1 IFNA7 TEF CEND1 DPY19L3 NMUR2 FZD9 ATP1B2 HHATL TTLL8 HRH1 PRDM16 GPAM PTPMT1 ATP13A5 MBOAT2 FGD6 APC KLF15 ACOT1 P4HA3 PYGM FAM107A USP54 TMEM200C SLC1A3 ILDR2 SLC7A11 KIF1A PER3 C1orf198 PHKB MSI2 METRN IDI1 TEX12 TRIM43 FN3KRP TLR3 CROT MEGF10 RPE65 FBXO2 SGIP1 GPC5 TMEM184C SPCS3 IP6K3 POU3F3 RND2 WNK2 SEMA6D CSDC2 SLC25A29 FNDC4 GGT7 NLGN1 TSPAN3 GPR37L1 FBRSL1 GRIA2 PLCD4 CYP2U1 HDDC3 GRIK5 PRODH PPP1R3C RLBP1 NR1D1 SLC12A4 ABR WASF3 RAVER2 TAGLN3 ZNF438 SMOX MYO10 B3GALT2 LENG8 FAM184A EPHB1 NPC1 TSPAN7 DENND1A PCDHGC3 SLC25A23 GRINA NCAN SMPD1 LIN52 MID1IP1 FRMD4A PSPH AGL CRIPTO GABRG1 F3 TRIM43B NTM IFNA5 DBX2 SLC27A1 POU3F4 ASPNAT CSGALNACT1 PFN4 MAGEB5 SREBF1 SESN3 TPMT CRYGN ABHD6 DOK5 FADS2 IL33 BIRC7 MYH15 ENAH MAOB EPHX2 MFSD2A TIMP4 IFNA10 SPINK13 LRRC9 LONRF3 ZNF641 SNPH ZNF428 UTP14A C2orf72 TP53BP2 DPF3 FAM181A FARP1 LINGO4 SHC3 CTNND2 ELMOD3 ALDH5A1 KCNJ16 TRIM9 SLC7A2 CADM4 FMNL2 ACOT2 ITGB8 PLD2 KLHDC7A KIAA1755 IGDCC4 PRSS50 PTAR1 POU3F2 TTYH1 CYP2D7 GLRB RIC3 SLC4A4 HEPACAM TMEM44 SOX1 ZNF383 LFNG ZNF423 FAM168A GPLD1 GOT1L1 CYP4F2 NACC2 SPATS1 HES5 SNTA1 IFNA4 NRXN1 GPR19 RIMKLB C16orf86 GRIN2B SASH1 OLIG1 DAAM2 ZFYVE21 KIF2B LMCD1 BAALC SLC22A17 HTRA1 GSTM3 PAQR7 MFN1 MAPK4 TMEM229A TAS2R14 EPO TRPS1 OAZ3 NR2E1 NCAM1 CLMB COL11A2 NAT8 SCARA3 EDNRB CDH20 EPS15 ACSL3 AGT CPE CACNG8 APLN APLP1 ENHO SYCP3 RANBP3L CXCL14 HDAC8 POU2F1 KCNJ10 SLC6A11 BTBD17 MAPT PCDH7 CYP7B1 RGS6 TAAR9 LRRC58 RNF24 DHCR7 S100A1 TSC22D4 EPDR1 CHST1 KCNN3 PHACTR3 NKAIN4 FRMPD1 LRP8 CASKIN1 IFNA8 KCNIP3 PRDX6 PTDSS2 SPAG1 CDH2 RFTN2 BBS10 PAQR4 SMPD2 RAB31 SLC29A2 PACRG ENTPD2 DBT ADAMTS20 PFKM VEGFA IFNA13 TLE4 OMG GNAO1 PDE8B NAAA ZFP30 LHPP ABHD1 FEZF2 GLUD1 SOX5 NIPA1 PCDH10 CLASP2 SLC6A1 EYA1 CCDC88A WWC1 IFNA21 SORBS1 GLUD2 DKK3 LGR4 SLC25A18 OSCP1 TST EPS8 SYT11 ANKRD6 SLC13A3 DGKB CADM2 UCP3 RASA2

Column: 41380_2023_1959_MOESM26_ESM.xlsx-human_cell_id-B_cell_Markers_TM
Caption: Supplementary Table 12
Genes (499): GPR18 EML4 CLIC1 ZNF318 SATB1 PSMB8 BLK IRF5 RPL38 MSN GIMAP5 ERO1B ZMIZ2 AKNA PPDPF ARHGEF1 RPLP2 APOBEC3H IL21R SNRPG MS4A4E API5 RPS26 MYL12B PXK NCKAP1L EEF1G GGA2 CYTIP LBR SET TCF3 SH3KBP1 LSP1 SLC1A5 TBC1D10C CNBP YPEL5 CD48 PTP4A3 RSL24D1 SLFN12L NOP10 BIRC3 BCL2 PSMB9 GPSM3 TNFAIP8 CSK CRLF3 ACP5 TRIM7 ITSN2 FCRL6 PPP1CA UBL5 ARHGDIB CD37 RPL37A SNN LBH ETS1 RPL36A-HNRNPH2 S1PR4 CTSC KLHL6 IER5 SH3BGRL3 GLCCI1 CXCR5 RPS10-NUDT3 POLD4 HLA-DOB VARS1 RPS23 SH3BP5 STK24 TRAF3IP3 CHST3 POLE4 PARVG TPR RASGRP2 TCP11L2 STAT1 DDX5 RPS10 IL10RA PLAUR SNX20 AKAP13 RPS19 CD69 CHCHD10 SERINC3 TPT1 FCRLA ARHGAP25 SCAND1 NOL7 CDKN1B BACH2 ANP32B MNDA FCHSD2 NOTCH2 ARPC3 SIPA1 DOCK2 LAT2 POU2F2 SLA H3-5 SBK1 RAC2 FAM107B UNC93B1 FAM43A FOXO1 CCM2 CD19 DENR TTPAL PTPRJ RPL13 YWHAZ HLA-DMA IQGAP1 COTL1 EIF5AL1 SERF2 ICOSLG ESYT1 RCSD1 SP110 RPS8 ACTB PTPN6 BTF3 STK17B SIGLEC11 TUBB SLC25A5 RPS6 STAP1 PRKD2 CD55 RPS27 SAMHD1 SNX9 RPSA KLF2 CD47 TNFRSF13B PQBP1 CD38 SETSIP LLPH ARHGAP4 TFAM RPS9 YEATS4 CBX7 TCOF1 GRB2 ARPC5 RPS28 MALT1 DGKD HMGB2 RPL15 SLC12A6 LYN EBF1 SNRPE RPL12 JAK1 RPL35 RBM3 NFATC1 CD22 HNRNPA2B1 HLA-DQB1 RPS15 RPL18 HNRNPF RPL5 RPL35A IL4R CAPZB PTPRCAP PRKCB NEDD9 NUCLEOLIN PFDN5 TMSB4X CCR7 DGKA EZR NAP1L1 DAD1 RHOA RHOH MAP3K1 TSC22D3 SAMD9L VPREB3 RPS12 MS4A4A GPCPD1 DNAJC9 WDFY4 ARHGAP15 LIMD1 PGLS PTPRC HLA-DQB2 SNX2 RPL34 RPS16 VPS37B NFKB2 IL16 OAZ1 PPP1R16B FILIP1L EIF3F RPS14 MYO1E NAPSA VAV1 SMAP2 PFN1 ITPRIP SIGLEC10 BRWD1 CD79A LAX1 GIMAP1-GIMAP5 ATP2A3 CFL1 CLK1 FAU TAP1 EEF1B2 RPL36 ARPC2 RPS17 EEF2 ARHGAP26 SERPINB1 PPP3CC CYFIP2 RPS27A MKNK2 RPL23 SIK1 SUMO2 GIMAP1 PARP1 ACAP1 SERBP1 LTB PLEKHA2 ARHGAP30 BTG1 MTSS1 TGIF1 PLAC8 SERP1 ZFP36L2 GRK6 NCF4 RPL13A ELF1 POLR1D BLVRB PKIG GPR171 GM2A TREML2 BTK RPL7 CYRIB SREBF2 BLNK BAZ1A ZC3H12D PDCD4 CR2 STAT4 WAS SMCHD1 CYTH1 DMXL1 MYC XRN2 IKZF1 EVL C19orf38 ATG16L2 IRF2 CAPG RPL11 CIITA CD53 SMC4 GIMAP4 PTK2B IQSEC1 RPL22 ITGB7 MAN1A1 P2RY10 C12orf57 HNRNPK GIMAP8 DDX6 IRF8 ACTR3 LY6D IRAG2 RNASE6 DUSP2 DOK3 RPL18A GRAP SLAMF6 RPL6 GRAMD2B DENND4A LPXN PLCG2 ARID5A RCC2 PIK3C2B PTP4A2 CCT5 TAF10 CXCR4 PSME1 SESN1 RPL24 RABGAP1L ARF6 BTLA JUND HCLS1 ARPC5L LYNX1-SLURP2 RPL8 CNN2 CRIP1 RPL29 BIRC6 UBA52 B4GALNT1 KLF13 MAP4K1 SASH3 UCP2 NPM1 EIF3K NEURL3 TRIM34 TNFRSF13C CD52 MYO1C RAPGEF6 REL DOCK11 TMSB10 PDE7A RPL36A TMEM123 SYK NACA RPS3 SORL1 HLA-DOA LIMD2 FLI1 BCL11A SP140 TRIM25 CYBB HMGN1 CMTM7 SNX5 RPL27A FCER2 RABEP2 SRGN CSNK1G3 WDR89 LSM4 RASAL3 CD72 LCP1 GMFG HVCN1 B2M CDC42 TRIM5 SUB1 SWAP70 RPL19 EVI2B FMNL1 GPR183 TP53 RPS21 ITGA4 SPIB FAM111A POLR2A RPS25 MEF2C RPS15A CD2 CYP4F3 RPS13 PML RP9 CD79B RPS5 RPL21 RPS11 STK10 IL2RG B3GNT5 IKZF3 RALGPS2 SLFN12 STRBP RPS7 FERMT3 DAPP1 POU2AF1 CORO1A TUBA4A ARPC1B EIF5A SMG1 LARS2 CD74 STK4 TMOD3 CELF2 PPP3R1 RPL37 SLC38A1 PPP1R18 SYVN1 RASGEF1B ZFP36L1 RHOF RPL32 TP53I11 TRIM6-TRIM34 RPL28 ACTR2 MYO1G SEMA4B RPL3 DBNL CDC42SE1 RPL22L1 SELL BANK1 RPL17 EIF5 RBM38 CYBA PIK3CD SHISA5 RFTN1 ABLIM1 DDX54 ANKRD44 NFATC3 MIF4GD ARHGDIA PMF1 CARD6 GNG2 MS4A1 ATP5F1E TSPAN32 PAX5 HLA-DMB DAZAP2 EEF1A1 CD83 PDE4B RBM39 H3-3A ZDHHC18 AFF3

Column: 41380_2023_1959_MOESM26_ESM.xlsx-human_cell_id-Bladder_Cell_Markers_TM
Caption: Supplementary Table 12
Genes (497): EHBP1 MXD4 PTK7 TSHZ2 THOC6 SH3PXD2A THBS1 VCL LDAF1 MMP24OS GTF2E2 TOB2 RBM3 TXN IRS2 FAM120A LGALS16 FRMD6 AGA POSTN VKORC1 GDA UBE2R2 NFATC4 EGR2 SLC14A1 PDE9A INTS6 MPG COXFA4L2 RUNX1 MAGED1 SLC2A10 BMP1 ZFP36 CEBPB MAP3K8 MPDZ PROCR GOLM2 NICN1 PPA1 NQO2 CHIC2 IL11RA COL4A1 SFRP1 PRKCSH C2 PDS5B TTBK2 HSPA12B FHL1 SSR1 FARP1 YIPF5 NFIC RECK MBD1 COLEC12 HABP4 SIK1 PCGF5 GALT ERO1A ADAMTSL5 CYTH3 C1QTNF6 FBLN1 KLF9 NUP98 EVC2 MARVELD1 AARD CYB5R3 SLC26A2 GPNMB CERCAM DUT NFIL3 DAD1 BMP2 IRGM ARFGAP3 HMGN1 CDK4 SEC61A2 C1QTNF7 NR4A3 ZNF703 RASL11B SIRT1 SLC39A6 FKBP9 RBPMS PAQR5 LAMA4 PCNA LSM1 COL18A1 RUSC2 UBR1 BAMBI SLC39A7 CHODL SLC12A4 PTP4A1 PLXDC2 ADAMTSL1 PDGFRL PARD3 RPS12 DACT1 ZCCHC24 TGM2 COL14A1 RAI2 TBC1D10A SORCS2 A4GALT ERF CCDC91 ANXA7 STON1-GTF2A1L DNAJC1 PLTP BMP7 SFR1 RAB2B CCRL2 ISM1 NFAT5 MED16 ABCA1 ADAMTS1 PPM1A LPAR1 PLAT CSTB TRPM7 STARD13 UGDH HSPG2 LBP BZW2 EGFLAM ADAM9 CGRRF1 C21orf91 HSPA1B HSPA1A AK3 ATP11A VIM ACADSB KDELR2 SEMA3C DZIP1 SBNO2 IFITM2 PRDX4 CSRNP1 MAP1LC3A FSTL3 CEBPD KDELR3 TBC1D19 OCIAD2 SRPX LOX FKBP14 OAZ1 STK35 TMEM43 ABCC4 TRIP6 ITIH5 IFITM1 OAT SWI5 MLLT3 USP34 SERF1A DDAH2 ZNRF3 HOMER1 HPSE PGF RCN2 NDN ZNF25 ARL5B COL6A2 TRIB1 WFS1 TUBB6 SAT1 SEC61B ITGA11 CBY1 SCARA5 GADD45G TUSC3 IPO5 LMAN1 CREB5 TWSG1 CC2D2A PKD1 SRP14 BNC2 BTG3 IFITM3 GCSH JKAMP DYNC2LI1 SCUBE1 DDX3Y EIF1AY EFS BDKRB2 SNAI1 MYL9 NPR2 RBMS2 SERF1B FAM114A1 RHOJ SNTB2 PAPPA FBXO4 TPM2 CFB SERPINB6 ACTA2 GOLPH3 AFF4 ISLR ITGB1 AHR TNFAIP2 TOPORS IPO4 COL6A1 TSHZ1 CHST14 CPZ TMEM167A CUL7 BICC1 B4GALT5 BMP3 RBP4 JDP2 B4GALT1 FGFR1 PDGFRA PRICKLE1 ATXN1 MORF4L2 GLIS2 DNAJC25 PRKAR1B IMPACT GATA6 COL4A2 ID3 HOXA10 SCRN1 SNX12 PLEKHO2 ATP10A PLP2 VOPP1 PCDH7 ROCK2 RNF122 SLC25A17 EIF5AL1 CCDC127 CBR1 UBR5 SSPN IER3IP1 EVC TMED3 IGFBP6 CCDC152 HYCC1 GPX4 FKBP11 NBL1 DSEL SYAP1 GNL1 RRBP1 THSD4 GNPTG BASP1 GATA5 C1RL CPXM1 TNFSF13B ERC1 PELI2 TPT1 ANXA1 FOXC1 MAFK MEIS2 GADD45B TIMP1 SLC39A13 RHBDF1 PLAC8 BLOC1S1 MAFF KANK1 PTPN21 TOP1 SAMD4A MKNK2 ATXN10 FZD1 RCAN1 GM2A MATN2 FNDC3A DHRS7 NAMPT LAMB1 FAM107B SMAD3 SERPINA3 CAPNS1 FANCC POFUT1 HSD17B10 YIF1B LGALS14 CDC16 LHFPL2 BOD1L2 IFT74 ATP8B1 MOXD1 HMOX1 ENTPD7 LITAF DDX3X KREMEN1 ANGPTL2 SCARA3 HOXA11 PI4K2B RDH10 ANKRD12 PRAF2 IL17RC POLR3D SEC23A CHMP4B ZEB1 SPON2 PTAR1 LHFPL6 SIGMAR1 SUSD2 STON1 MSRB2 NSMCE2 SVEP1 PTCH1 FGF7 LGALS1 CSGALNACT2 CREM ACYP2 PTGIS KIAA0408 GPC6 NOP14 SNX21 PITRM1 SMARCA2 RASL11A CENPB USP53 LRPAP1 CYP1B1 ZDHHC8 NFKBIA DAG1 CHST12 TRA2A ERGIC2 GCC1 FREM1 C6orf132 TMED1 LOXL2 RAB28 LGALS13 SAP18 KLF4 TSPO HEMK2 AFAP1 JUND TEF ARHGAP28 TIMP3 PLK2 COL4A5 MIDN KLHDC2 PSD INMT DOT1L BAG3 PITX1 PCSK5 GPR180 AKT2 TMOD3 STAT2 NEDD4 SH3D19 TRPS1 CDK16 BMP4 HTATIP2 ENO2 NQO1 DTNBP1 FBN1 HIPK3 TXNDC5 ZFAND5 DSTN SULF2 UGCG NSG1 ATF4 LRRC17 CBX6 FOXF2 WNT5B DAPK1 TCF12 PNP RBBP7 SMTN TGFB3 KLF16 ERGIC3 FBXO33 ACSL4 MAPK6 GNAS PLA2G7 PLIN2 ERRFI1 GAS6 GLI3 MYD88 HCFC1R1 MMP14 IL6 RBFOX2 IFT27 GGH RIPK1 MBD2 PMEPA1 DTX3 TM2D2 ARHGAP6 BRD2 SCARF2 DKK3 MXRA8 CNTLN PPP1R10 MAP3K6 PGM5 MEGF8 ABHD2 RAB20 NKAIN4 CTDSP2 TNC PTPN2 POFUT2 ZSWIM6 ADAMTS5 ZNF121

Column: 41380_2023_1959_MOESM26_ESM.xlsx-human_cell_id-Cardiac_Muscle_Cell_HighFCMarkers_TM
Caption: Supplementary Table 12
Genes (499): METTL22 TSFM MFN2 VLDLR DLD UQCRFS1 CIDEA SORBS1 ITGB1BP2 KCNK3 TMEM38A NDUFB10 SSPN ATP5ME POPDC1 SDHB RBM20 KLHL31 VEGFA CYCS RBPMS NDUFAF1 FLNC TRIM54 TRMT5 JPH2 SLC6A8 PPP1CB FHIP1A ABCC9 PREPL TPM2 RNF207 FARS2 MYH7 MRPL34 SDHA GPX3 NEURL2 CD59 PPARA GPR22 GOLGA4 CBR4 PIP5K1B CHCHD7 COX7A2 FASTKD4 ASB11 STAU2 PGM2 PHYH CRACD GMNN GJA3 NBN YIPF7 PTTG2 GPT2 NDUFB8 MKKS PLA2G5 MRPS28 POLR2M GALT ANKRD1 ECI1 NRTN SORD LRRC10 HIGD1A DNAJA3 NDUFV3 COX7A1 POPDC3 UROS NDUFV2 KGD4 LRRC14B COX5A PGM5 MIPEP ALPK2 PRKACA TBC1D4 ABCC8 EPHX2 NAA20 TIMM23B OGDH HOMER2 SPATA6L RBFOX1 HERC3 ARHGAP24 TPI1 NDUFS7 FBXO32 XIRP1 DECR1 FHOD3 SMPX SGCB CIAPIN1 APOBEC2 EEF1A2 ACYP2 ATP5F1B LDB3 PLN ACSS1 MGRN1 MAP1LC3A NDUFB9 ICA1 LYNX1 EHD4 CSDC2 KTN1 SUCLA2 GET1-SH3BGR SLC20A2 COX6A2 TMOD1 SLC12A7 VDAC1 DBH POLB CDC14C NDUFA8 HSBP1L1 CHCHD3 FYCO1 SVIL COXFA4 FITM2 ESRRB SCN5A NDUFA6 KCNJ11 ARHGEF10L FBXW7 ALDH6A1 ATP5F1A MSRB3 DYM PALLD BAG2 INTU TNPO3 MRPS35 GOT1 LDHD ENTPD5 MYBPC3 FGF1 DCAF11 LRP6 ADCY6 RALGAPA2 FSD1L HADHA HOMER1 NRAP PPP1R3A E2F6 MYPN FKBP3 CDH13 WIPF3 IDH2 INPP5A FAM174B AZI2 SGCD TRIM63 ETFA PAM MPI PAM16 HEATR5B PPM1K SVIP ATP5MF EHBP1 NDUFA1 UQCRQ HHATL CDH2 CALR3 MB PHKG1 PM20D2 AKAP6 DLST PTGR2 MRPL28 COQ3 PRDX3 RGS6 RBM38 FUNDC2 L2HGDH TCEA3 ASB2 ANK1 MYL3 SHROOM3 HSDL2 KIFC3 ATP5PF ATP5F1D C6orf136 MCCC2 ADAMTSL5 UQCRB TMEM65 GOT2 TTLL1 MYOM1 NDUFAF4 COX7C MYOZ2 DMD MRPS24 BAIAP2L1 ECHDC3 MTFP1 TPM1 UQCR10 UQCRC2 MYLK3 PHTF2 GRSF1 HADH LDHB RRAGD VDAC3 GMPR NDRG4 HCFC1R1 ACO2 RBM24 DSP SERHL2 GATA4 CORIN ZBTB47 APOOL TECRL NDUFS4 OPTN LMOD2 MRPL4 TACC2 SGCG LBH PKIG NDUFB7 PACSIN3 CAV3 NUDT19 LPIN1 FBLIM1 KCTD9 TRDN NDUFA13 SH3BGR TBC1D7 SORBS2 APOO CAPN7 PFKM GNB5 MYLK4 NDUFS6 NDUFAB1 ALKBH7 WNK2 SAMM50 CS FXN CRIP2 BCL2L13 PTTG1 LARP1B PDE1C RBPMS2 ECSIT CES1 MYL9 GPX4 ATP5F1E LYRM7 ANKRD9 TIMM23 GATA6 PGAM2 SYNPO2L RNF123 SLC25A13 NDUFA7 LMO7 DNAJC15 RTN4IP1 MAPK10 SDR39U1 CALCOCO1 SLC25A42 ACAA2 TEAD1 FSD2 KLHL38 ALDOA ATP5IF1 RHOT2 ADPRHL1 MRPL41 CAND2 GGCT LCLAT1 CACNB2 RCAN2 MLANA NR1H3 PCDH7 CTNNAL1 OPN4 ART5 ART3 MTUS2 TXN2 DKK3 SLC36A2 PHYHIP PPARGC1B CRAT CACNA2D1 IDH3A PLCE1 CAP2 LRPPRC FRMD5 ATP5PO RPL3L CLIP4 PLIN4 PHKA1 AK1 SLCO3A1 NUDT2 IMMP2L NDUFB6 HINT2 NDUFS3 RARB DSG2 NT5C3A KLHDC1 ALDH1B1 DST PDK4 CISD1 PMPCB SIRT5 HMGB3 TMEM201 HADHB HSD17B10 TRAK1 AP4S1 EIF4EBP1 AKAP7 COQ10A CYC1 FXYD1 GCOM1 TBC1D1 MYO18B AGTPBP1 MDH2 SLC25A4 NDUFA9 HIBADH ACTC1 CFL2 NDUFC1 ALPK3 PARM1 NDUFA5 PSD3 ISCA1 IMMP1L CLYBL FAHD1 IDH3B MYH6 MTG1 IL15RA CAMTA1 ECHS1 ATP5MGL CLU HSPA4L MOV10L1 BCKDHB PPIF ZNF106 HSPB7 IFTAP UQCRHL COQ7 CHCHD2 DNAJC28 IDE PDE4A ACSL1 IVD PPARGC1A NDUFA11 CACNA1C PDSS1 TP53INP2 COX7B HSPB3 DIP2C ANGPT1 MYOM2 KCNB1 GPSM1 MRPL54 CSRP3 BZW2 OXCT1 PDLIM5 NDRG2 ACOT13 CHCHD10 UBAC1 CTNNA3 PIGP LPL PLIN5 SRL MRPL14 SIRT3 PTPN3 ATP5F1C TRIM72 PDHA1 DSC2 CPT1B COQ9 SERPINB6 CMBL HSPB6 ARFGEF1 IDH3G SLC8A1 HAUS1 ECH1 AIFM1 NLRP10 APIP ART1 WFS1 TUBA8 MYZAP C19orf47 ZFAND1 COQ6 COX6C KCNQ1 NDUFB2 FITM1 DDO GHR CACNA1H DCUN1D2 MYL7 MRPS6 PINK1 C10orf71 SAMD4A SCGB1C1 PYGB HCCS NDUFB11 EDNRA MTCP1 MRPL39 NPPA UQCR11 KCNG2 NNT KIF13A SCD DNAJA4 PSME4

Column: 41380_2023_1959_MOESM26_ESM.xlsx-human_cell_id-Cell_cycle_Lander
Caption: Supplementary Table 12
Genes (91): USP1 NUSAP1 GINS2 MCM4 CCNE2 NCAPD2 RANGAP1 ECT2 NUF2 RAD51AP1 BUB1 CDC45 GMNN CDK1 RFC2 CDCA2 GAS2L3 KIF23 CLSPN CKAP2 MKI67 CTCF RPA2 FEN1 CENPA UBE2C BIRC5 TACC3 CENPE G2E3 DTL AURKB CKAP5 KIF20B CDCA7 CHAF1B BLM CENPF CCNB2 CKS1B UNG SMC4 KIF2C NDC80 CKAP2L TIPIN RAD51 NEK2 CDC6 PSRC1 HJURP KIF11 HMMR WDR76 DSCC1 EXO1 MCM5 UBR7 MCM6 TYMS E2F8 ANLN CDC20 UHRF1 CDCA3 TPX2 HMGB2 TTK CDC25C RRM1 CASP8AP2 TUBB4B MSH2 DLGAP5 AURKA PCNA TOP2A CDCA8 CKS2 POLA1 GTSE1 ANP32E HELLS RRM2 BRIP1 LBR NASP SLBP TMPO CBX5 PRIM1

Column: 41380_2023_1959_MOESM26_ESM.xlsx-human_cell_id-Cholangiocyte_PanglaoDB
Caption: Supplementary Table 12
Genes (42): MUC5B ALB SOX9 LGALS2 TACSTD2 EPCAM GGT1 GGTLC2 TFF2 CLDN4 SSTR2 KRT7 AQP1 ELF3 ITGB4 CCKBR JAG1 SLC4A2 LGALS4 GPBAR1 GGTLC3 FXYD6-FXYD2 AQP4 FXYD2 MUC17 SPP1 SCTR ONECUT2 PIGR AGR2 LOC102724197 TFF1 MMP7 LCN2 SCGB3A1 HNF1B ALPL CFTR GGT6 GGTLC1 GGT7 KCNN2

Column: 41380_2023_1959_MOESM26_ESM.xlsx-human_cell_id-Chondrocyte_Panglao
Caption: Supplementary Table 12
Genes (51): TCF4 ATF4 CYTL1 HAPLN1 MMP13 MIA CRTAC1 CREB3L2 GADD45B COL10A1 AGER STAT1 VEGFA ACAN VDR MATN3 LCN2 COL2A1 COMP RUNX3 FGF18 NOG SHOX DLK1 PRG4 COL9A3 COL6A1 COL11A1 CHODL SOX6 IGF2 TNC PTHLH COL9A1 LUM EMP1 SCRG1 CHAD SMO PBX3 RUNX2 GLI3 S100A8 ATRX S100A9 CTNNB1 MATN1 IL10RA SDC3 MGP BMP2

Column: 41380_2023_1959_MOESM26_ESM.xlsx-human_cell_id-Endothelial_Cell_Top500_TM
Caption: Supplementary Table 12
Genes (350): CD38 EFR3B SLC19A3 HSPG2 NRP2 KCNA5 SORBS1 MAP3K11 PCDH1 ABCB1 DLC1 PDGFB APBB2 FOXL2 CLEC2D TSPAN7 SLC52A3 MEOX1 OR10A3 OR5L1 ANGPT2 ATOH8 TRIB2 VN1R5 OR8U3 FABP9 OR10A6 HDAC7 SPRED2 FLI1 SCGB3A1 CDH13 NOS3 SPRY1 PICALM FCGRT FSCB PIK3R6 ADAMTS1 RSAD2 TIMP3 SEMA6A DENND3 HSPA1A IMPDH1 TM4SF1 PGM5 TMEM44 S1PR1 TAS2R14 STARD6 SMAD6 LAPTM4A EPHB4 SOX18 S100A16 RETN DAB2IP PODXL SLC35F2 TCF23 SCARF1 TNFSF10 MAGEB5 TMEM184B PPARG SLC7A5 KLF4 NYX DOK4 DUSP1 TBKBP1 OR6B3 CD274 CAPN2 OR1B1 PDE2A ECE1 SORBS3 TSPAN18 RASSF1 OAS1 VWF PCDH19 CA5A PTK2 OR6B2 MAP4K3 MAGIX OR5AP2 ZIC3 LRRC8A FBLN2 HEY1 CA7 GOPC ZDHHC11 EDN1 OR14A2 SLC38A5 CMPK2 CTTNBP2NL UNC13B XAF1 PLEKHG1 IGFBP3 OR11H4 LAYN NOSTRIN SGK1 PLAT CTNNB1 KANK4 TMTC1 EHD1 PTPRG ELK3 SPATA6 TMEM88 RASGRF2 ARAP3 KIAA1671 PLCG1 OR6X1 CDC42EP1 MAP3K6 HSPA1B DOCK4 B3GNT3 ROBO4 GIMAP6 HERC6 SSTR4 NOS2 CD200 OR2AT4 OR5W2 TINAGL1 DLL4 MPZL1 ARHGAP18 VN1R4 EFNA1 PRRT4 NODAL ABLIM3 HEG1 SNX11 PLTP CNN3 CLEC14A VN1R1 CX3CL1 LDB2 CYB5R1 ACR ZBTB46 ECSCR ARHGEF3 DENND5B TAMALIN TSPAN9 EXOC3L1 IFITM5 MECOM MOSPD2 CTNNBIP1 SLFN12 AFAP1L1 CDC42BPB TRIM37 OR5L2 EDNRB OR5K4 RNF125 FAT4 RTP3 MMRN2 OR8G1 CRISPLD1 RFTN1 TNFAIP1 SH2D3C SLC22A8 LPAR6 PMP2 ABLIM1 ICAM2 APLNR MEOX2 LIPE KLHL4 DDIT4 VWA1 TMEM182 ACVRL1 IFIH1 CALCRL LMCD1 OR8G5 HOXD9 STAT2 RGL1 PALMD ERCC1 GBP6 MFNG MAMSTR MADCAM1 TMTC2 SEMA7A OR2J1 SERPINH1 SCARB1 PLS3 SAMD12 LNX2 ALS2CL THBD STMN2 CD36 HECW2 FAS OR8K5 RAPGEF2 LRRC3B PLCB4 TEX13B PPP1R2B NFKBIA FZD4 S100A13 PPFIBP1 DHH RERGL SOX17 DNM3 LHX6 CYP2D7 DYSF TCF4 SPOCK2 XIAP NTS BCL6B WWTR1 OR51Q1 B4GALT4 SPRY4 TIMP4 OR51F1 PPP1R16B PKP4 KRTAP4-3 SLC30A1 TIE1 UTRN PCDHB5 SHROOM1 CXCL12 N4BP3 PLK2 TEAD4 EGFL7 OR4C45 PRRG1 SYCP3 HSPB1 KLF7 CAV2 TIPE1 PKN3 RASSF3 TAX1BP3 ALPL SH3BP5 FAM124B BTNL9 NANOS2 ST6GALNAC2 SEMA6B TRIM69 LPL PRDM16 KIAA1217 FGD5 ADCY4 TSPAN13 FZD6 MAPK3 OR2J2 AOC1 STC1 CDC42EP2 PLVAP PLOD1 CCDC85B VWA3A C1orf54 RASAL2 VEGFC RHOB CYP1A1 IRGM OR51B6 DOCK9 NDRG1 CXCL9 EEPD1 BCL2L1 PCDH12 CLIC5 ZDHHC11B JAM2 CYP2D6 SLFN12L TLCD3B PRKD2 KCTD19 PPP1R2 FBXL7 SEMA4C ID1 ACTN4 PARP12 AQP1 DUSP6 TBX3 APLP2 MSX1 CPNE8 OR8A1 AMOTL2 NHERF2 TMEM140 SNCAIP PRND RASGRP3 NOVA2 UNC5B CDKN1A ADAM15 CDC42EP3 ISG15 EML1 SH3TC2 COL28A1 ZNF423 MYO10 CFD

Column: 41380_2023_1959_MOESM26_ESM.xlsx-human_cell_id-Epidermal_Cell_Top500_TM
Caption: Supplementary Table 12
Genes (384): SULT1A4 SLC61A1 FOS KIF21A C8orf74 ABHD5 UBE2V2 EPHA4 TSPAN5 KRT10 SCEL EPHA1 CLIP1 HPGDS AHR KLC3 GATA3 GABRP ATP6V0A4 KLK7 FAM89A PPP1R13L SIPA1L1 RALBP1 C10orf90 RAB3D EEA1 VAT1 FBXO32 LGALS7 C10orf88 MYO19 SOCS6 PLEKHH3 OR2A42 PLEKHG6 AMOTL1 MESP2 BCAR1 L1CAM MICU1 ACER1 SACK1G EXTL1 CTTNBP2 FOXI2 OAS1 ZNF593 OR2A1 RTKN NAA25 EIF4E1B SLC5A9 SERPINB7 MRGPRX1 CLDN1 ACVR2A WNT16 ZNF266 ERLIN1 MPZL2 ZNF385A LPAR5 PROM2 CDH3 IL20RB TCHH ABCA12 TEAD3 KRTAP4-5 LTB4R2 PRICKLE3 MAGEB5 TIPE3 KREMEN2 KLF4 MUC15 SERPINB5 HBEGF NCS1 TAB3 LAMA1 MMAA SEMA3C PARD6B TOLLIP TYRO3 AFF1 TMOD4 SFN TNFAIP3 TMPRSS4 CAMKK1 PTGS1 TGFBI MAB21L3 MMP28 CRABP2 CAPNS2 DEFB105B BCL11B LYSMD1 SH3YL1 IL15RA DENND2C CFAP107 ELL3 LGALS7B TFAP2C CCL27 GJB5 ALDH3B2 ANXA1 EDARADD PNPLA1 GPRIN2 RHOD RAB25 KLK9 TFAP2E PLA2G2F ANXA8L1 HSPB1 TMPRSS13 RHBDF2 SLC6A8 CKMT1B POU3F1 TP63 DSP BICD2 OSBPL5 GPT ERBB2 KCTD15 IL36R ZNF185 C5orf46 PKP3 ANXA7 KREMEN1 GRHL3 ACP3 OR14C36 PIK3CB SH3RF2 KRT6B SLCO3A1 RGMB DFFA RPS6KB2 FGFBP1 IL17RC KLRG2 RARG OR8D1 KRT78 WIZ SERPINB6 IGFBP3 EEF2K MAP2K4 KRTAP9-1 SLC25A17 SMUG1 SLC9A1 SCAP LIPM FOXK1 GADL1 SACK1H LANCL1 MREG POU2F3 WDR36 CAMTA1 KRT1 FAM114A2 AADACL2 DNPEP PLEK2 LRRC1 ARL4A PALMD CRYBG3 SLC25A48 ALS2CL KRT5 ELOVL7 OR8K3 PSEN1 LYPD3 CCR4 TNK1 PARL EXOC6B RNF39 LY6G6C ACOT9 SIK1 KLF16 KPLCE CCDC6 RAPGEFL1 GPR160 IL20RA CD109 PYCARD PLXNA3 FSTL3 GKN1 OR4Q3 PPP1R14B BCL9L POU4F1 NIPAL4 CELSR2 DHX32 CDC50B CDH4 TMEM68 KLF6 SULT1A1 THEM5 PAK6 CDKN1A TUFT1 IL1RN EFNA3 OVOL1 CALCB RFNG CSRNP1 PTPN14 CSTA ANO9 LRSAM1 SECTM1 RPS6KA4 EPHX3 FZD6 OR2AG1 BMAL2 BPNT2 ZNF219 RXRA ZBTB7C SULT1A3 FLRT3 PDE12 HSPBAP1 IL33 KLF3 HSF2 NDOR1 MRGPRX2 FAM81A TNS4 IRX3 DNAJC11 ZNF341 EFNA1 STAP2 ANXA8 ASPRV1 DMKN ZDHHC5 CLASRP STARD5 ADH7 LDLR CEBPA AXIN2 EPS8L2 ERCC5 DOLPP1 HSPB8 AGGF1 BIVM-ERCC5 STX19 KRT6C SH2D4A GNAI1 SACK1F NDEL1 CASP14 RAB40C UTP14C KRTAP10-4 NPL DGCR6L CKMT1A SLC24A3 MARVELD2 DSG3 FAT2 ASPNAT UST ZNF692 BIVM MRGPRX3 GIPC1 DNAJC13 PDZK1IP1 NET1 EGR3 CLIP4 ATP2B4 TPBG CAB39L CARF TRIAP1 WNK2 GAL3ST4 SFXN3 EPN3 CDSN SLITRK6 GGH ADAD2 FHIP2B SERPINA3 DENND4C TMEM154 SPPL3 UBP1 IL13RA1 MTA2 KRTAP10-6 CDC42BPG FOXN1 KRTAP10-9 MCC TSPAN9 CYP17A1 IGFL2 POPDC3 ZC3H12A DOK4 UTP14A DGCR6 WNT7B NUDT17 SPINK5 KRT6A ZNF628 PPL SULT2A1 EXPH5 LIMK2 BNIPL TACC2 RSPO3 MRGPRX4 GAN COXFA4L2 HOXC4 PTPN3 TUBA8 C1orf210 CALML5 KRTAP10-11 AADACL3 TRAF3IP2 RAB18 NPBWR1 SH3D19 PGLYRP4 WDR47 CXADR BCL6 TDRD3 PIGF ZCCHC8 NDFIP2 SULT1A2 ASCL2 KRT80 NLRP10 CSNK2A2 C6orf132 TNPO2 DNASE2 DEFB105A

Column: 41380_2023_1959_MOESM26_ESM.xlsx-human_cell_id-Epithelial_Cell_Top500_TM
Caption: Supplementary Table 12
Genes (262): FOXR2 OR9Q2 MSLN PRSS54 KLK2 C3orf62 DMRT3 SSX3 DUOXA2 ESX1 RIPPLY1 TNMD KISS1R FAM9B RAD51AP2 TMC2 OR56B1 CLDN9 VN1R1 HOXB1 KANK4 OOEP OR4D10 ZG16B CSN1S1 UBL4B PABPN1L PRPH FBXW12 SULT2A1 SSX2B OR52B4 HCRT TULP2 DERL3 RNF24 ALPI OR51I1 DRGX MTNR1A IP6K3 STAC3 GABRP RRH DORIP1 FOXD3 ADAMTS13 TULP1 ZNF804B OR7A5 GPR143 ACSBG2 WDR72 TSPAN1 CRYGN CHAD OPN1LW CAPN11 ADAMTS8 PRR22 OR7A10 OAZ3 AMPD1 ESPNL PTH LHFPL7 NLRP4 WFDC8 SLC5A9 BANF2 ZNF473 OR8A1 EIF4E1B MAP3K13 CAPN6 FAM9A SSX4 CCDC158 RAD9B SLC26A7 OR8G1 OLIG3 SLC15A2 SLC5A5 ADCY10 ADAD1 OR12D3 ERAS GJD4 TEX28 ACRV1 NPY NRG2 IQCF5 DHH NPNT TAF7L MADCAM1 FGF20 FAM9C PSMB11 FOXE1 SSX4B ICAM5 USP50 LEMD1 OR6C6 NKX2-1 MPZ GREB1L ENTREP1 SPAG1 SRSF12 SCGB3A1 RSPH6A ERVFRD-1 LPA OR8K3 CAPRIN2 ADAD2 C4orf17 NPFFR2 OR10AG1 BSX SSX2 OR10Q1 ATP6V0D2 VEGFA COCH KCNH3 TPO PRND PAX8 KLHDC8A ALPP PADI1 COL28A1 SLC23A1 OR7D4 TMPRSS15 LRRC30 RGL3 OPN1MW DEMA1 CLSTN2 EDAR SERPINA3 CGA TEX11 BPIFB1 C1QTNF3 EPS8L1 A3GALT2 LY6G5C C16orf86 L3MBTL1 OR8G5 KLK1 HSPA1B TEX22 FAM170B EDDM3A RS1 CFAP20DC CALCA OR8U3 NXNL1 LMLN TRIM22 PMFBP1 TMEM190 ALPG OR8D1 RHCG OPN1MW2 SLC4A5 NUP210L SPMAP1 SLC14A2 PKD1L3 SSX1 C2orf78 MMP21 OR5W2 WFIKKN1 NGFR NMUR1 VN1R4 GARIN5B CYP2F1 WFDC2 GCM2 PPP1R1C COL4A4 KLK3 LIPF CYP2A6 TRPV4 TCFL5 ZNF541 SPATA4 RAVER2 SERPINB9 PMP2 COL4A3 CYBRD1 CYP2A13 KRT75 ZGLP1 ASGR1 OPN1SW WNT9A EDDM3B OR2K2 PEBP1 PCDHGA2 CHRNA1 TCL1B TOP6BL SSX7 GRXCR1 MUC19 SSX5 OR14C36 TKTL1 NANOS2 FOXL2 MC1R C9orf43 IL31 CYP2A7 RPTN LCT TDRD6 NRL CALCB FGF4 LBX1 OPN1MW3 NPC1L1 TSKS C1QL4 CYP27B1 SLC16A11 OR7A17 HSPA1A TSHR SCGB3A2 FABP9 SLCO1A2 NPPC KCNA7 CDH16 SIX4 TSPAN10 CIMIP2A DCDC2C OR8B4 OR1D2 MYF6 RASGEF1C GPRC5D
